Paper: PMC2518524 (part 2 of 2)
Gene lists read by software from the paper's tables and supplementary files (Rummagene). Names were converted to human gene symbols, whatever the organism studied; row order is not kept.

Column: pone.0003088.s009.xls-C_vs_ABDE-Unnamed_1
Genes (1145): IMPA2 STMN3 EIF2A STOX2 STX12 SETD1B DIAPH2 KIAA0232 PLPPR5 RALGAPA2 SLC10A4 EBF2 CELSR3 RNASE4 DISP2 IFIT5 CANT1 FNBP1L TMEM106C BLCAP TMEM35A DIP2B JPT1 SNX30 SLITRK6 LTA4H TGIF1 ACAA2 STMN2 VCF1 TSPYL4 CLTA KIF1B RAC1 NUBPL TBC1D12 RHEB MYB PRL SERINC1 DOCK4 SLC26A7 TMEM63C CRMP1 CAAP1 CCNG1 ANXA6 TXNDC15 IL11RA P4HA1 ALDH1A3 TFAP2A MYCBP2 RNF11 TENT5A DNAJC30 SEC16A UNC5D ZSWIM7 TM7SF3 BOD1L1 AANAT HEXD EXOC7 CDCA3 NDRG3 PDK2 MOB1A ABHD14B LINGO2 SLC22A17 TRIM33 DNAJC10 TCF7L1 PCDH9 RPS7 TMEM141 MGAT3 SCN5A RAPGEF5 MTSS1 NCDN FBXO11 KCTD13 NTN1 PHF23 TF CLCN4 KLHL4 YTHDC2 RPS15A BRPF1 TAFA4 SIN3B PFN1 ALG8 PDZRN3 CYTH1 SHC4 XBP1 TRIP10 PHF12 LRCH2 AIMP1 CCDC28B RTN4R PEG10 MGAT5B ABHD2 TUBA1C CXADR CAP2 TAX1BP3 MYO7A ACACA CRTAC1 GTF3C4 MAP3K20 EYA1 RNF180 H2AC8 ANK1 TLL1 ADGRV1 MAMDC2 PKNOX1 ERC2 PRKAR1A CLCN6 SORBS1 HSD11B2 SETX GTF3C3 NGFR ARHGAP5 RARB SNAP91 RNF146 PLSCR3 ZBTB38 GPR108 IGF2BP3 FOXL2 PRICKLE2 NKAIN1 INTS2 FNBP1 IDH1 RASL11B FBXL4 MACF1 YPEL4 HAT1 CNTN3 KIAA0319 STK33 EPG5 YAP1 HCN3 CBX5 PSMA2 CSRNP2 STOML1 SNTG2 KCTD2 SLC22A15 KIAA1549L SYT13 EN2 DIRAS1 CAMK2N2 JAM3 FHOD1 MED31 ZBTB18 BCHE STMN1 WDR47 PMEPA1 HHIP SVOP SFXN2 AP1B1 POU3F2 NALCN MAP3K9 HYCC1 CPEB3 ASTN1 RAB39B PLPPR2 CDC50A FGF9 KLHL13 ZNF599 CTNNAL1 TMEM45A DNAJA4 BASP1 RAB9B PTPN13 GUCY1B1 MFSD8 HTR2C STH SLC25A43 SLC1A2 PCSK2 ZIC5 UNC13A FBXO10 KCNH6 APBA2 DCLK1 SPIN1 SCN3B TRIP6 TET2 PKIA UQCRFS1 ZCCHC12 AVEN GPSM1 BMERB1 SOSTDC1 MTMR10 RNF167 IDNK SST TMEM151B DPYSL5 CAMSAP2 BAMBI FAM217B MIPEP KDM1B C1QBP TMEM192 MECP2 SH3BP5 RRAGA IMPG2 PPM1E FXYD6 RPL15 AFF3 SSH2 LRIG3 PRDX6 GADD45A ST18 DIP2C ELOA HSPB2 PNN ZNF25 SLC33A1 MTUS1 GAPVD1 LYPD6 ARMCX4 POU2F1 HELZ ZC3HAV1 IFT74 PDE5A DAB1 SYNJ2 LRP1 THRA TRMT112 VCF2 TRIM24 TMEFF1 SEMA4G TGDS NUFIP1 TERF2IP CAMSAP3 IFT57 AFF1 EEF1D RSBN1 SBK1 PPOX TMEM94 PHF2 ASIC1 LAPTM4B MYT1 TGFB1I1 DTX3 KIF26A PIEZO2 DNAJC15 AHI1 MRPL30 RASGRP2 XKR4 NFATC1 DERA TNK2 HACD2 FAM117B CA13 GLIPR2 UBE2F SUMO2 NKIRAS2 CSPG5 HNRNPA0 LRRC57 TSC22D3 MARVELD1 TNRC6A PLPPR4 WDR37 DPYSL2 TES SH3GL3 RPL22L1 ZNF804A PSMD3 CYBC1 NBEA NF2 WDR45B DPP6 DCAF7 RBFOX3 LRRC4B SNN PCGF3 DPYSL4 SLC27A2 ZCCHC14 COL4A5 ATP6V0C C2CD2L GARRE1 EMILIN1 RFXANK NPEPPS NETO2 NHS AK1 KLHL29 MTAP PRELID2 ELP5 MTCL2 PPP1R26 ATP6V0A1 HHAT IGF1 RUNDC3A TULP1 GATAD2B JADE1 TOR1B SKA2 CRYBG3 FZD10 TUBB2B PPP1R13L ABCC6 LEMD1 SMARCA4 EEIG2 GOLIM4 AMPD3 GSTA4 GRK5 CXXC5 C4orf33 KDM2B SCO1 TBC1D9 MSRB2 VCAN TMOD1 MAST1 PBX3 SMIM29 AKR1E2 RALYL CASZ1 INSIG2 SDC2 SLITRK4 NSG1 PATJ ATCAY PAX3 TRPM3 IGDCC3 EEF1AKMT3 CRIPT BRME1 GRB2 UNKL DARS2 TUB C1QTNF4 NOL4 ZNF232 ADCY3 PRPH SLC12A2 EPHB4 USP31 TSPAN31 INPP1 MMP2 TXNDC17 XPR1 ZHX3 TMEM256 NNAT ARHGAP33 TCF7L2 PEA15 ZBTB7A NWD2 CLIP3 AKR1C1 NSF AMH WSB2 CCDC8 RGL2 PIP5K1C EFNB1 SLC16A14 GNA12 NCBP3 IRF2BPL SEC61B AIFM1 GNG5 CLDN1 SCN2A C6orf89 PTPN5 DPM3 SPCS3 ADPRM ARF3 AP2A1 DNAJB5 SPOCK2 SRPRA TNK1 UCHL1 CFAP300 GIT2 FMNL2 SMURF2 MPP2 EMILIN3 EFNA4 NFIX GNB3 LIMCH1 ZNF318 CACNA2D4 TRIM9 ABCC8 SERPINF1 NFIB COL25A1 MMP24 CMTM3 UNC79 TVP23B SNCAIP CEP170 INPPL1 PLEKHM1 HS3ST3B1 B3GLCT TSHZ3 PDE4B KMT2C ULBP2 NARF H3C6 MIPOL1 IRF3 PER2 ARRDC1 MLLT6 CSNK1D GFRA1 C1orf216 WDFY2 RPS27L COG1 CASC3 ATP6AP1 PVR MANF DRAM2 SLC6A3 SERTAD3 RCAN1 CCDC86 THYN1 IGSF11 TRAF3 GOLGA1 RIC1 DCT ARHGEF7 SPATA20 AGPAT1 MEGF9 GFOD1 TOP1MT NAP1L3 NTRK1 MRPL11 AATF PSIP1 ACKR1 HECTD4 GPR180 AJUBA DOCK3 BEGAIN MFAP4 PTPN11 VAMP4 TUBB2A GALNT14 MPPED1 KBTBD12 TSPYL5 NMNAT3 ESYT1 ATP13A2 RGS7 PRKD3 DOK4 ACHE KIF3A GGA3 SRSF12 NOL4L SMAP1 SLC23A2 TSPAN7 DYRK3 STX7 CACNA1C TMEM132A POU6F1 FTO DERL2 PDZD4 DOCK5 NPTXR NUDT13 REPS1 GDI1 RANGRF GRM1 NLGN3 GNB1 PGRMC2 KCNAB2 DLC1 NOC3L HHEX SLC4A11 EIF2AK4 DAPK1 TULP4 CCDC136 BTG2 DLG5 RFLNA TMEM59L DNAAF9 TSC1 KLHDC8B PDXP CRTC1 RUNDC3B DLG2 SMYD4 KIF7 CTDSP1 SGIP1 ZMAT2 PRKX ELFN2 RIMBP2 TSPO RADX ZFP37 ROBO1 ZW10 KDELR1 SGCD KIF3B CACNA1H CLYBL MEIS1 SMOC1 ZNF540 PCGF2 SGSH VOPP1 DDX24 GNA11 ARMC9 SYNPR NEURL1 MET VPS52 H3C10 ACTN2 ATP6V1A SV2B SCLY REEP2 MRPL19 MAPK8 VSTM2A ANG LGTN DYNC1I1 SRCIN1 HECA BOC OSTC SMPDL3A FAM50B DCX BICD2 SYN1 SHROOM2 MMAA CDK17 ELMOD1 STRADA MAP2 SS18L1 CSK CDKN1C ADCYAP1 ACKR3 SMAP2 TIPARP KIAA0513 COL23A1 RHOU ZNF311 COX10 LCOR PFAS VRK2 LCMT2 GABARAP EIF2S2 MFAP3 WNK3 ZNF652 SLC16A7 INPP5F RPH3A PYGM RADIL NEFM LONRF2 PI4KA YPEL3 ZNF117 ARHGAP35 HOMER2 S100A2 RAB33B SETD9 GPBP1L1 SETBP1 FAM241B SUCLG2 RUSC2 STOML2 NRN1 PDGFA SDCCAG8 GPD2 MAF POPDC1 DNM3 ABRAXAS1 HOOK1 MIF4GD PHACTR3 BAG5 MIEN1 TCF12 PCMT1 APPBP2 KBTBD11 HLF SIPA1L2 PEX5L CALHM2 PCLO MAP3K3 MAPRE2 STXBP1 LRRC4 TAF8 STBD1 PSMD12 MRPS16 POLR2L SAMD14 KIAA0930 MAP3K4 ATP8A1 HERC1 ATP9A AKAP9 DNM1 SLC1A7 H2BC12L VPS13D GABRG2 CYYR1 CLIP1 YWHAG SCN1A PPFIBP2 GPS1 CREB3L2 PCK2 PNMA1 CAB39 TUBA1A CBLB TRIM37 UTP14A PYGL PHC1 GNG2 MCM8 CPS1 CTNS SPAG9 PRORP SHD CSDC2 LPP RHBDF1 WBP2 TUSC3 GLI3 ENHO PLIN3 FAM8A1 PDE6H TUBB3 MPP4 OLA1 FNDC3A USP20 MED13 CBX1 TMEM130 LHX1 VTA1 ERN1 TMX1 RPAIN FBXL16 B3GALNT2 CDK5R1 CAMK2N1 SPAG7 PRRC2B SELENBP1 TYW3 CNIH1 RPS6KB1 EVL COA1 ORMDL2 ANO8 WNT3 ROBO2 SMAD1 MRPL22 PLPP4 KDM4B GALT NCS1 UBE2L6 SEPTIN10 NRXN2 FBXO17 RAPH1 LRBA DNPEP CYP39A1 RIT2 NMD3 DAPL1 DISP3 FHL1 EN1 CAMKK2 RUBCN PPP1R18 CASKIN2 NME3 BCAT2 ANKRD54 CIPC TOX TXNRD3 NECAP1 CASP7 HIPK1 SIX5 DNAJC5 RIMS4 PRRT2 CDH23 APLP1 ADK CACNA1E ARHGAP23 TLK1 SLAIN1 PDIK1L AMIGO1 EVC2 NIPA2 AKR1C2 CELF5 CRYZ RALGPS1 MTFR1 SEPTIN3 ASTN2 NDUFA5 CHST10 C17orf58 SKP2 SMIM11 KCNC1 PCID2 TNFRSF19 GCLM NRL DLG1 ITPRIP ETV6 AGTRAP IGSF3 TMEM132B SCRT1 CNKSR3 FEZ2 MLLT11 EPB41L1 ANKS1B GNAO1 MYDGF BMF SPEN ALDH5A1 SAP30L YWHAQ GPR12 KIDINS220 SPAST SLC26A11 SLC25A6 PHYHD1 LURAP1L RRAS2 PPP1R10 ZFAND5 C8orf76 HUNK RNF182 PDHA1 TAFA2 RASGRF2 TMEM174 GARNL3 SYK ZDHHC22 ZNF547 SLC25A15 RPL28 ST7 FAM43A UFSP2 ATAT1 EXOSC3 NEXMIF LRFN3 MORN4 MAP3K1 MYL6 AIPL1 SPR PBDC1 KRT8 COL2A1 SH3GL2 RPA1 PCSK1 NDFIP1 DVL2 CDH18 CABLES2 RNF157 EDIL3 PLEKHA7 MAGOH NPAS2 PGAP1 RRAD MIS12 EMX2 MSL1 SSR3 SOBP ATN1 MYT1L RAB3A CASD1 CLEC16A WDR7 KBTBD6 FGF13 KCNIP4 PISD RNF7 MRAS EPHA2 NAP1L5 MEIS3 ADCY1 KCTD9 KCNA1 MCAM GAB1 CDC34 MCUB RERE CDCA7L ASPHD1 AMPH FNDC4 PGS1 LRP5 LRRC7 DTX4 ATP2A2 NTF3 ADCYAP1R1 KLHL25 MPP3 RTRAF PPA2 ADGRL1 SNX16 PRKACB ADAT3 C14orf119 KIF3C RFT1 GPATCH8 TANC2 UBQLN4 JAM2 ZNF398 TFDP2 CEP112 CDC14A UBTF HGS CERS2 SLC25A24 VASH2 CXCL14 TMEM123 CMTM7 MAPT FAM131B RD3 COMMD10 KCTD1 OCIAD1 ARHGAP24 ACOX1 PDPK1 PPP1R9B CLN6 TOR1AIP2 GOLPH3L CLSTN3 ZNF300 AP5Z1 FOXG1 DIAPH1 MAP7D1 POLR2J2 FAM110B POMT1 DIRAS3 ZSCAN5A LANCL2 ROGDI NEK7 SAP30BP PITPNC1 DTX1 GRIA2 NTN4 CAMSAP1 KLHL26 POGLUT2 PDLIM3 THRB GALNT10 KLC1 WDR41 NEFL SPTAN1 SCAMP2 REEP4 ACTL6B FLOT1 TOM1L1 WASHC4 ADCY9 RMP64 IGSF21 CCND1 TRAM1 LIMD1 OAS3 CLIP2 MAML2 RAPGEFL1 HTT RFTN2 IQCE MKRN1 TGIF2 CSRP2 BCAS3 PIP4K2B LHFPL4 GABBR2 BRD3 GPRASP1 ADAMTS6 CD200 SV2A WNK2 GNAZ TTC3 FCGR2C VPS45 HNRNPLL NGB MAL2 SLC6A6 NEUROD2 CWC25 PMAIP1 MRPL47 KLF12 AIF1L ZEB2 CRTAP TNFAIP8 RTN1 THAP6 IPO5 BCL2L12 TMEM132E SRP68 SLC9A6 PSMB6 CERS4 LTC4S TEAD1 NCOA6 CHRNA5 PRRC2A ATF7 ASMTL IDS MAN2A2 TBCD TEAD3 GPR153 CECR2 BKGD NPLOC4 ZNRF2 TM2D3 TMEM18 SYNJ1 CNIH4 MAPKAPK2 BPTF TUBA1B BICRAL ZC3HAV1L TWIST2 HNRNPA1 HDAC1 CNGA3 VPS54 GRM8 SLC39A4 ZFP36L1 ZMIZ1 ROR2 FN3KRP USP3 MID1IP1 YWHAB CCDC40 NCOA7 RBM24 MARK4 SAP130 PAK5 DOP1A CABP5 MED11

Column: pone.0003088.s009.xls-D_vs_ABCE-Unnamed_1
Genes (529): AHI1 TES NTN1 SAMD13 HOOK1 PSRC1 LTC4S DNHD1 TBCC TRIM5 CCDC8 PUSL1 TPPP3 FBXL7 SCN5A ABCC8 RNF130 VDAC3 HSD17B14 THG1L VSTM2A GNB4 UBE2E2 PINX1 SATB2 PDZRN3 SERPINB6 SYT13 CRB1 TMEM45A FRAT1 MACROH2A2 ZNF311 EBF2 RPL30 POU3F2 LEMD1 SCARF2 CXXC5 GRIN2A MAP2 PNMA3 SFRP1 FOLR2 ITGA8 ANO2 IL17RB DOCK10 SHISA2 PLPPR4 CFAP300 RPL32 PRSS12 DOCK1 RNF43 LIN7B LDLRAD4 EPHB4 RALYL BARHL1 PDE5A NDUFA5 PTPN5 SEZ6 DOCK5 MACO1 RASSF3 COX20 PABPC1 IFT57 TIGAR NDST3 EYA1 NKX6-1 CNTN1 CASP7 RAP2B ROR2 MTMR7 DISP3 PARD3B MDFIC PKNOX1 SLC10A4 PPP1R16B EN1 HSPB2 SDK1 EFNA4 FLNC RNF180 UNC5D NEDD4 TBX3 ROBO2 BEND7 MARVELD1 GAD1 FNBP1 DLL3 NTAN1 SUSD5 ZNF540 CHL1 PPP2R2A SH3GL3 KAT2B PLXDC2 KDELR3 GFAP BMP2 BICD1 PTCH1 BTBD8 FAM8A1 SNX5 CNTN2 GNG2 MAP7D3 RGS4 MPG MRPS21 LGI1 ST18 CDK5R1 SERBP1 GPR137C FDFT1 DDX31 PIEZO2 LRP5 PYCR1 ENPP5 PDE9A HRK RPL29 ERBB4 PHF10 FREM3 EDIL3 DAPK1 GALNT12 ARHGAP11A DENND2C RNF146 FADS3 PRELID2 COL27A1 ADK NEXMIF DIXDC1 RASL11B NFATC1 MIPOL1 UTP14A SRL XPR1 HCK GNG3 TRPS1 NOP16 GPLD1 SNAP91 AP3M1 WDR12 SNRPA SNN CELF4 RGN SLC29A1 MFAP4 SH3BP5 CAP2 FBXO17 NGFR TXNDC16 LDHB CEND1 EMILIN3 CRTAC1 NEFM AJUBA RPL7 LDLRAD3 AKR1C2 GOLIM4 ASB3 ENOX2 ANOS1 ADGRB3 EVC2 TCF7L1 RBM24 ARHGAP6 SIX5 NHEJ1 PLCL2 MTMR2 REV3L RPS6KL1 MAPK8 TP53I13 SIX6 RREB1 C1QTNF2 FGD4 CPE MID1IP1 STOX2 MCMBP TMEM169 TWIST2 LIN28B SPEG DENND6A PCYT1B PITX2 STEAP4 LRIG3 PBX3 GLI2 MYCBP HSD17B6 MTMR11 CKB E2F8 CHRAC1 ELOVL2 TFAP2A SYK SPTAN1 STK10 SAMD14 HHAT MTDH NSMAF TOP1MT AOPEP MSX1 DPP6 NUPR1 ANG PKP2 DIAPH2 F10 CSMD1 ENO3 ZC3H12B FOXL2 JPH1 MAF VTN HMG20B GTF2E2 VGLL3 TNC JOSD2 PTBP2 SEPTIN10 RPS20 SH3RF3 RPS15A ADAT3 UNC119 PABPC4 EMP3 TUBB2B CACNA1G CYTL1 CDCA3 PPM1D PHLDA1 BNC1 ADAMTSL1 FBXO32 SYNPO SLC25A32 PCNT CNGA3 KHDRBS2 CDH18 VPS13B FNBP1L HMGN3 TPMT KCNG1 FKBP7 MAB21L1 GRIK3 TRA PRPH HTRA3 NEUROD1 TRIM26 ZIC5 PTCHD1 MYT1L PAPPA2 USP32 FGF13 KCTD10 FBN2 RGL1 PRPS2 CMPK1 SMARCC1 TSPO PDLIM3 VSTM4 TMEM131L TGFB1I1 LOXL3 MTUS1 MYDGF SLC4A11 ITPR1 NEFL SEPTIN6 NPM3 MTHFD2 TNIK PABPC3 PTBP1 RUNDC3B CRTAP RNF157 NEUROD2 WSB2 SOSTDC1 NABP1 SSH1 CLDN1 JPH4 KXD1 DMGDH MYOT MYCN ANKRD13A SHOX2 USP30 AQP4 GPX7 CUX2 ANKS1B SGK3 PDIA2 RCAN2 IMPDH2 PPIE ZBTB18 PRL KLF11 FBXO9 MLLT11 IRX1 PDZD4 MALT1 RUNX1 MCUB KLHL4 TOM1L1 GABRD MTAP ALDH18A1 ROGDI ITGA2B CMTM5 KCNA1 PRLR CDC14A LY6E AKAP6 HSP90AA1 CBX1 SYT7 HHIP TBC1D22B BDH1 RASSF4 ARHGAP15 ALDH5A1 FNDC3A RCN3 RCVRN PAX3 TENM1 PTDSS1 SCD FBXL20 CTDSP2 ABCC4 PDE6H TMEM9 GLT1D1 RPL8 RPS8 CA4 PSMB2 CDK14 TLE2 GRAMD1B SLC25A43 RACK1 RFTN2 NIBAN1 EMILIN1 VASH2 KCNA5 NUDT13 AK5 DGKI MACROD2 CALHM2 JAKMIP1 GLDC PPP1R1A ABTB2 SLC16A14 HSPD1 VCAM1 C1orf53 CLEC7A GNL3 ABTB3 FAR2 NTRK1 AK1 SPATA20 CSRP2 SELENBP1 CCND1 MAPRE2 IBTK FGFR2 RUNDC3A STK32B FCGR2C DCBLD1 HOXD8 EXOG IL10RA C6orf62 RNASE4 NQO2 ST3GAL4 TRAPPC14 TGIF2 RPL24 INPP5F RSL1D1 FRY COL25A1 PLEKHO2 PAWR MAP3K13 INHBB ST8SIA5 AKR1A1 FBXO25 STOX1 GRIA4 PTPRO IRX5 MYRIP ANGPTL2 PYCARD MPEG1 IGSF21 DLX6 CAMK2B CXXC4 MYT1 CHN2 AKR1C1 FNDC4 PHACTR2 SUGCT ESRRG SLC22A23 TMEM151B FAP S100A2 ZDHHC17 MYOZ3 EIF3H MTRES1 CSE1L FGFRL1 CD200 BCL2L12 MOB3B HESX1 TFDP2 LYPD6 OTX2 UNC45A ZNF706 RARB ARHGAP31 SDC2 MRAS VIRMA DCX NRN1 CHD3 TUBB2A EMX2 TMX4 RALGPS1 NLK ALK ERF ATXN1 NDRG2 SQLE RING1 ZSCAN12 ARHGEF12 ELF4 REM1 MXRA7 ZBTB38 GPRC5C RPGRIP1 SLC35D3 ITGAM HIP1 DCT SNTG2

Column: pone.0003088.s009.xls-E_vs_ABCD-Unnamed_1
Genes (373): ARHGAP9 VWA5A MYOZ3 CNTN2 PRKD1 RPF1 GSDME TMEM178A HESX1 SSX2IP TEK FGF14 METAP2 GIMAP2 C1QTNF2 HCLS1 SYNJ2 RNGTT ZNF521 PCYT1B PRKAR2A LRRC61 ITGA7 PLXNC1 GPR68 CCDC136 IL10RA REEP5 MAN1C1 PCYOX1L C1orf53 CACNA1A TTLL5 SLC22A4 ATP6V0E2 SLC22A23 ITGBL1 RGL1 STXBP5L NDUFS5 NELL1 PPP1R16B ECHDC3 GLI3 PID1 RASSF4 PRDM1 ATCAY NKAPL ZNG1A VASH1 DENND1B MAPK10 TCEAL3 PRIMA1 PAX6 APBA2 TWIST2 ZCWPW1 CPT1C KIAA0319 SORBS1 KIAA1755 USH2A REEP2 TMEM130 ALOX5 SMPD3 EYA1 TMEM100 EVI2B TSPAN7 HMGCLL1 EBF2 DCC TTBK1 JTB HK1 TFB2M PTPN5 TDRP GPRIN2 JAKMIP3 PDE1A PENK ADGRG1 ABTB2 TMA7 TGFB2 EVA1C DOCK10 MINAR1 TMEM229B RPUSD1 PRDX1 PSMD4 NLGN3 SV2A ADAM19 MCUB ETV6 STK32B FGF2 NEURL1 SLFN13 EGFR LRRC4B TVP23A TCF4 TIAM1 CNR1 SLC7A3 FAM171B OTX2 GNG3 STH FNDC3A TRO CAMK2N1 STX3 CELF5 DCLK1 TPBG CYYR1 GDI1 MTMR11 CYTL1 BCL2L12 POLR1C IL17RB CSGALNACT1 MANBA BNC1 CTSO GRM5 ZNF544 RHOB COL9A1 IL17RD IGF2BP3 COX7A2 TTC9B CALHM2 TACC2 DOCK9 GPC6 ZNF215 TNFRSF19 PRPH SDE2 CTNNA2 FLI1 LEF1 COX14 LEMD1 CEND1 CXCL16 NPNT PRKCA LGTN EVC2 JMY TMEM169 KCNQ2 PALD1 EFNA4 ARNT2 SGCB RCSD1 SLC17A7 CA14 CLYBL SEPTIN8 JPH4 HACD4 PRRT2 FIBIN PAQR8 APC2 MTMR7 ZNF233 GLI2 DAB1 PMF1 LDLRAP1 ITPR1 NKD2 RGS7BP SYCP2 NALCN SCN4B ABCA9 GAP43 SERP2 LTB4R ARHGAP31 ETV4 NPRL2 PPP2R2B ELMO1 TRAPPC5 ZNF25 EML1 TGFA FAIM2 OAS1 NDP RND1 GLDC LRP4 EBNA1BP2 FAM131B BOC TBCE PCSK1N SLIT1 PARP14 PIP4P2 CHST7 ZNF365 PDIA5 SLC45A1 CLIP3 TMEM144 RASL10A GPD1L B3GALNT2 LACC1 FZD10 TSC22D3 PPFIA4 COL25A1 NSG2 GCK LRRC3B RREB1 TRIP10 FOXG1 KCNA2 SIX5 UGT8 SLFN11 MRPL14 GSG1L FNDC4 RNF43 SORBS2 HDGF DNM3 RAB36 HECW1 PSIP1 ATP1A2 PTX3 NDST3 AKAP6 FGF11 IRX1 RASSF5 ABAT USP2 TLCD4 KPNA5 ELMOD1 ORAI3 KCNK2 GNAL EIF5A2 SORCS3 TGFB1I1 SLC1A1 ENPP6 PVALB ERI1 GJD3 ARHGAP6 GGT5 SCN1B C5 SMARCD3 EEF2K PDE1C SOX2 STEAP2 ASS1 PLEKHA2 RNF112 FOXL2 ARAP3 SORL1 STAMBPL1 SFMBT2 TM7SF3 RUFY3 EIF2B3 LAMB2 CSMD1 CASP7 VAMP5 TAFA5 IMPG2 KCNIP1 KANSL2 ACOX2 NMNAT2 DOK6 NDRG4 NRIP2 PHACTR3 ABLIM3 SIRPA THOC7 BICD1 SP110 DUSP2 PNPLA3 CPNE9 GRK3 BNC2 NDUFS3 PAX3 PCOLCE2 ST8SIA5 SGSM1 DPYSL2 SLC22A17 ZBTB7C LCP2 RIT2 PLAUR KSR2 TSHZ3 GABRA5 PFDN2 CLIP2 RNF175 NOVA2 ALK TCERG1L CYP2U1 PLEKHG1 B4GALNT1 GAB1 SATB2 LTAP1 STAP2 DACT1 DMD EPHA8 NRL MLC1 SLC8A3 UBASH3B STRADB TRANK1 LTC4S MMP16 GPSM3 IFIT5 MAP3K4 COL13A1 MTURN ANKRD35 SLC4A8 PSMB5 RPS6KA2 ZC3H12B NPR3 FAM43B OLA1 CRB1 PTGDS MAF

Column: pone.0003088.s009.xls-DE_vs_ABC-Unnamed_1
Genes (473): EIF5A2 CYYR1 PID1 PRRT2 MAP2K6 LIPA BCLAF1 AGPAT5 TSHZ3 PSRC1 KCNJ2 SCG5 NRIP2 GYPC MED26 GYG1 NSG2 EHD1 PNMA2 SIRT4 FAS PIP4P2 CXXC4 CIDEB IRX1 C1QTNF2 COL25A1 MICAL1 AK1 GPR173 NUDT10 SV2A MTNAP1 CAND1 LIN28B NRP1 PDE5A NFATC4 PAQR8 SLC22A23 GTPBP2 GNB4 MXRA7 MFSD11 SPATA20 RAB34 HSPB2 TDRD9 LTC4S FAIM2 RFTN2 CCSER2 CCND1 FGD4 C7orf33 KCNA2 KANSL2 ITGA7 MACO1 SEZ6 HEBP2 PRCP RASSF5 JAG2 ADCK1 BABAM2 EPHA8 PDE6H SFMBT2 TLCD5 PRELID3A ETV6 RFX7 RFK PLTP TICAM2 RASL11B ZSCAN9 FLNC EFNA4 TBCB HSF2 UBE2J1 TGFB1I1 EBF2 BCL2L12 NPR3 FBN3 ASB8 PAX3 LOXL3 PAQR9 BOC JMY HIP1 IFT22 NMNAT2 ADAMTS1 DENND2C FNDC3A MARK1 DOK6 TMEM144 PCOLCE FMNL3 TESK2 HACD2 MYRIP ITPR1 COL27A1 RGS10 TVP23A CYTL1 SFRP1 TCERG1L FAM114A1 ARL4D SGCB ANTXR1 CSMD1 MYOZ3 SH3BGRL3 PLXDC2 ZNF521 GABRG2 EIF2B3 ADAM19 DPYSL2 NRN1 PFN2 AJUBA MAD2L1BP INHBB ST8SIA5 NLK SLC45A1 PLA2G4C LDLRAD3 APBA2 GTPBP8 RD3 IMPG2 DOCK1 PCGF5 TGOLN2 PLXNC1 PPM1H FAM131B MRPL58 DACT1 TMEM91 LPCAT4 IL10RB FOXL2 ACER3 CDH4 GNG3 PCNT POU3F2 DOCK5 MED8 ALK HERPUD1 CILK1 AMOTL2 KSR2 COLGALT2 TIGD2 STEAP2 DDX31 PDE3B LRRC55 ANKRD35 CTDSPL MPDZ EVC2 SP110 ATXN7 ASTN1 UBE2E2 CRY1 SRGAP1 ABTB2 TBCC DLL3 IL10RA ABLIM3 TMEM169 C12orf57 NDST3 FGF11 PLPP5 MRPS18A ACOX2 TTLL1 PRELID2 EMID1 MAP3K13 LAMB2 HSD17B6 FRMPD3 ZSCAN12 BICD1 KCNJ6 LEF1 ZNF440 GLA PRPH IL17RB RNF8 GPR85 JAKMIP2 SETD3 RBMS1 IL17RD RWDD3 SRRM4 FGF2 PPP2R2B CTNNA2 MAP3K12 SLC4A8 KCNA5 PHACTR3 SGK1 SEPTIN8 FBXL7 GRIA4 MAP1A SELENBP1 MAGEL2 CRISPLD2 PIEZO2 GPT2 SATB2 CNTN1 RPGRIP1 AP1S2 PRDX1 CRB1 REEP2 KIAA1755 AKAP6 FGFR2 SOD2 WWTR1 GPLD1 MTMR11 STMN4 GPC1 HDHD3 FADS3 UGT8 ENC1 NBPF11 PNPLA3 LIN7B RNASE4 PTX3 CCDC28A NR2F1 SERP2 GLI2 MTMR7 AKAP9 BLOC1S5 CTDSP2 KCTD21 CMTR1 MACROD2 HDAC4 TTC9B SYT7 RNF112 ENPP5 PITPNM2 OTX2 TNFRSF19 TGFB3 PTCH1 FLNB TSC22D3 RASGRF2 RGL1 JAM2 PPFIA4 PDP1 RREB1 RAB33A CASP7 SLC7A3 GALNT7 CLIP2 COX7A2 COLEC12 FSTL5 DDR2 APP LDLRAD4 SSX2IP SGMS1 PCNX2 PHLDA1 CADPS SORBS2 FOXG1 SIX5 CACNA1G G2E3 ZNF154 ANGPTL2 HCK ASS1 NKAIN4 MAPK10 ERLIN1 DIPK1A GNB5 FZD1 CMTM3 PRPS2 ERBB4 BTBD8 PRIMA1 ARHGAP6 MANBA MAF FAM43B PRKD1 SPIRE1 MANSC1 ARHGEF10 NDUFB2 CYP2U1 TRIM46 EXOC5 ZUP1 KATNIP ROBO2 GLDC LPAR6 ARHGAP31 GNB3 STK32B JPH4 TRIP10 GHR ZDHHC13 CNR1 TTC23 TWIST2 HK1 NUPR1 TDG MTO1 PYGB AOPEP MCUB TGFB2 LYPD6 TLE2 PRKCA SLC36A1 CEND1 KAT7 CYBRD1 LHX4 GRAMD1B NRL LEMD1 RPRD1A YAP1 EPHB4 DTX3L STON2 ZNF671 TMEM100 PSMB10 SLC1A1 CNTN2 SDCBP FAM50B CALHM2 IRF8 PLEKHO2 VAMP5 USH2A PRRX1 KIT CLDN11 BCAS2 ANO2 CA14 PRAF2 SLC9B2 MRS2 SLC8B1 GLI3 SLC2A10 MDFIC CD47 NOS1AP ZC3H12B CNNM2 PTPN9 NMU PAPPA2 ENDOG DMGDH NDUFC2 ZIC5 ALDH8A1 NAV2 LARP6 STRADB TAMALIN ARK2N REPS1 NR2C1 CKB ARAP3 PDGFRA SLC60A2 LACC1 HESX1 GALE TRAPPC8 PNMA3 RNF5 EDIL3 TGFBR3 ZSCAN16 PCOLCE2 ADGRG1 SPRED1 ARL6 GALNS ZFP36L1 MAK USP2 AMOTL1 PPM1A FLRT2 PPIL1 RCBTB2 ANKRD6 HCFC2 EMP3 APC2 EMILIN3 SMARCD3 EOMES KCTD17 CMIP RNGTT CREBL2 CD81 ALAD PTGDS PPP1R16B DOCK10 PCYT1B PIANP AHNAK BCAR1 DOCK9 EZR TBC1D8 WNT5A PITX2 GAP43 PDSS2 RPS6KL1
